Gene lists read by software from the paper's tables and supplementary files (Rummagene). Names were converted to human gene symbols, whatever the organism studied; row order is not kept.

Genes (7): BAG6 C6orf47 CLIC1 GPANK1 MSH5 PRB3 WHR1
Column: 9923259.f1.docx-0-Sample_information_6

Paper: PMC12016811
